Gene lists read by software from the paper's tables and supplementary files (Rummagene). Names were converted to human gene symbols, whatever the organism studied; row order is not kept.

Genes (19): ACKR3 CXCL10 CXCL11 CXCL16 CXCL3 CXCL5 CXCL6 CXCL8 CXCL9 CXCR2 CXCR3 CXCR4 CXCR5 CXCR6 GAPDH IL6 PF4 PPBP VIM
Column: JCMM-20-2020-s001.docx-0-Genes
Caption: Table S1 Primer sequences used in RT‐qPCR  Click here for additional data file

Paper: PMC5082409
